Paper: PMC9460970
Gene lists read by software from the paper's tables and supplementary files (Rummagene). Names were converted to human gene symbols, whatever the organism studied; row order is not kept.

Column: media-2.xlsx-Heme_vs_Non-Heme_ICU-Gene_symbol
Caption: such as HBB, HLA-B, NOSIP, and top downregulated genes such as LTB, MS4A1, CD69 (**Table S3**)
Genes (1452): EIF3M, APH1B, SH3GLB2, HINT1, MPHOSPH8, DENND5B, SRPRA, CD81, RPL36A, ENO1, SQLE, BANF1, HMGA1, SUN1, EVL, PTPRC, CAND1, IRF7, ARL6IP5, COMMD8, ATP5PD, SMARCC2, TKT, ADD1, NFKB1, FLNA, MCTP2, MEST, DDX17, PRDX2, DENND1C, PPP1R9A, GOLGA8B, NCKAP1L, PLEKHO1, WIPF1, TRIB2, U2AF1, PRCP, ARHGAP24, CCNL1, MACROD2, DCK, LDHA, ALOX5AP, ADK, ODC1, PPP1R18, ZMYM2, ABCA6, GRAMD1B, SESN3, UNC119, JUN, SRGN, AKR1A1, SRSF2, CCT5, SF1, TUT4, RPL10A, CHD2, HLA-A, C9orf78, SH3BGRL, APRT, ARHGAP4, CASP4, GM2A, HP1BP3, SMIM26, FILIP1L, TPT1, RPS10-NUDT3, ATP5ME, SEC61G, FCRL2, VEGFB, P2RX5, KCNG1, RPS19, ATP5PB, NFKBID, TMEM205, PLEK, LSM8, ATP2B4, COX6A1, STAMBPL1, STIM2, KLF13, TCP11L2, ADAM8, GOLGB1, RPS14, CXXC5, KDM4B, CD180, DIP2B, ACAP1, CD72, SYNE2, EWSR1, SPIB, RPL9, ZBTB32, P2RY8, SRSF11, FCRL1, EML4, ARHGAP5, RPL37A, CALM3, TIMM10, EBI3, SNX6, WDR91, IFI30, ARID5B, TCL1A, ASAH1, EIF5A, AKR1B1, RAP1B, PHACTR1, MT-CO3, PMEPA1, IGFBP4, BRD4, ARGLU1, STK17A, PLCL2, HLA-DOA, CLNS1A, QRSL1, CYB561A3, IMPDH2, CAPZB, RNF10, NUP58, SRSF10, CMTM7, HLA-DRA, DDT, EIF1AY, ELOB, GPSM3, VASH1, NDUFB6, LSM4, LITAF, TMEM258, SARAF, ACADVL, TLE5, TNRC6B, NHERF1, RPL3, ETV6, RPLP1, CNOT4, EXOSC6, TNFRSF14, RPS16, GPR183, ARLN, SNRPE, S1PR1, NIBAN3, STMP1, COPRS, ADGRE5, SCAPER, RPL36, CAPN1, SPRING1, ZSCAN18, STAT1, ITGB2, PDIA3, SRSF9, IER5, LPP, MDK, HNRNPA3, ZNF101, RPS13, PHF1, IMP3, DDX5, ANKRD12, CALHM6, LAMTOR1, OPN3, CTSH, TBC1D1, KCNQ1, THEMIS2, CFL1, RPL24, IFI44L, CD79A, KLF6, GNB4, CSGALNACT1, RPLP0, KLF4, ATXN2, TMEM263, CD24, RIPOR1, ENTPD4, ITGA4, JUND, YWHAH, EIF3K, S100A6, FAAP20, EEF1B2, CDK11A, PRH1, SAMM50, RPS6KA1, EIF1B, POMP, DGUOK, ETS1, CCT3, SQSTM1, FAU, RHOA, AHNAK, GAPT, EEF1G, COX7C, CITED2, AGPAT5, ZNF292, MNMIP1, NCOA3, EEF1D, TMED2, ITGAX, ZNF706, PTPN12, GLUL, AP2M1, H1-10, RPL6, HIF1A, CARMIL1, CHMP1B, MAP3K1, CEBPB, NDUFB10, COXFA4, PCBP1, CRIP2, PIM3, IKZF3, HSPB1, MEX3C, PHB1, USP34, NRIP1, APBB2, RPL13A, BCL7A, METTL21A, TNFAIP3, GLRX, WDFY1, IRF2, SMCHD1, CHKB, DNAJC10, SEPTIN1, LYPLAL1, PARVB, LOC102724594, ABCG1, ID3, IRAG2, RPS8, RGS19, LYL1, RINL, CELF2, SNRNP25, RBM3, ATP6V0C, ELOVL1, RHOF, ADAR, ALDH16A1, JMJD1C, DNAJC4, CIRBP, RPL8, DDX21, LYSMD2, HDAC7, IL16, RSAD1, TES, ACTR3, RHOG, EPSTI1, PDE4D, UBE2J1, NFAT5, VOPP1, ZMYND8, TRAF5, BEX2, PRDM2, RERE, SMAD3, CYLD, TRABD, RHOC, CR1, RSL24D1, TMC8, N4BP2L2, TMEM238, EIF2S3, MBD2, RIMKLB, BSG, GCC2, COPS9, FUS, SSPN, WNK1, PLIN3, INPP5F, RP9, TMEM259, ATP6V1G1, CHMP2B, ATP5PO, RPL26, BAIAP3, POU2AF1, NOP10, NOB1, MYL12A, RPL7, DDIT3, MLF2, UBXN1, PPP3CA, ECE1, HYCC1, NFKB2, PDLIM2, CSTB, FDPS, SNX22, NOSIP, PGGHG, MT-ATP8, SNU13, ANXA11, PRP4K, HPCAL1, AFF4, CIITA, VAV3, SHISAL2A, YBX1, SEPTIN9, RPS23, STARD7, MRPL28, AGTPBP1, BTNL9, SMAD4, PDCD5, SH3YL1, EIF3H, SPI1, RPL38, MEF2C, CNIH1, RIOK3, EIF3D, RSL1D1, RAB5IF, PPIA, JUNB, CD44, TOMM7, LMO2, PTK2B, PCK2, RPL29, RPL22L1, TMSB10, NFATC1, PCBP3, MAT2B, GADD45GIP1, BRK1, CKAP4, BTG2, MAP4K4, JAZF1, RPIA, RFX3, FRS2, HDDC2, BCAT1, PPP1R14A, HLA-DMB, CARS2, LDHB, CXCR5, UBA52, AREG, ACTB, SP110, TEAD2, KTN1, ADTRP, STRAP, FTH1, TRAPPC10, SCPEP1, BTAF1, ZFC3H1, EIF3G, ARL4A, SMC6, ELF1, DCTN2, HDAC2, ATP5MF, HLA-DRB1, RSRC2, GMFG, ATP5MC2, SERPINB9, FBXW11, GADD45B, SEMA4B, ZNF296, PHC3, ZEB2, COX6C, CAPNS1, MT-ND6, MRPL18, PKIG, CDK2AP2, CALCOCO1, DBI, GRHPR, AFF3, LBH, EEA1, JAK3, SIPA1, BMP2K, RPL10, PNKD, NSD3, EGLN2, H1-3, MPEG1, EIF4A1, ACSS1, BCAP31, TNFSF9, RSRP1, PGLS, PEBP1, BMPR1A, CD48, NHP2, ITGB1BP1, ABLIM1, SLC4A7, NEDD9, CD86, SF3B6, ILF3, ACTG1, KLRK1, CTSB, RABGAP1L, SNRPD3, CMTM6, JUP, PRR13, STK4, TMBIM1, ROR1, JAK2, RPL12, CHMP7, HDAC9, PTPN7, BBLN, NCOA4, TMBIM4, MRPL21, CHPT1, RPS6, LMBR1L, TRAPPC2L, WASF2, HLA-DQB1, TAMALIN, GAB2, EEF2, RRP7A, CDC37, HRK, IRF2BP2, NUDT1, SH3BP2, GPX4, TIMP2, HNRNPM, PRKACB, MIF, CSDE1, PUM2, STX10, USP3, RGS1, RPS11, GPR65, ARHGEF1, APOBEC3G, NSUN7, UGCG, ERP29, FNBP4, SERBP1, SLC38A2, LGALS1, RPL18A, SNRPB, SYVN1, ZNF107, NPC2, CSK, ARPC2, ZDHHC12, DPYD, EPB41L2, GSN, LYPLA1, FOXP1, YBX3, RPS4X, ARID4B, PPP1CC, MCUB, SLC25A38, TCF3, ARRB2, JPT1, WBP11, CXCR4, CCNB1IP1, BCL10, IL2RG, SKIL, RPL35, ATP5MC3, LPXN, DIPK1B, EIF4B, FRYL, SLC38A1, BIN1, BIRC3, PBXIP1, AHI1, WSB2, MYC, RNF141, PSME2, GBP4, SON, NDUFA7, FLOT1, DNM1L, RPSA, DDAH2, FOS, NBPF14, HNRNPH1, MS4A1, LILRA4, PSMB10, LBR, RPL31, TMEM131L, USP15, RPL27, SS18L2, CD40, RAP1GDS1, CD63, MTHFD1, FBL, GYPC, TSTD1, BTG1, HIGD2A, RAN, SERF2, IRF1, HLA-DQA1, BIN2, RHOB, ANKRD11, DMAC1, STAT2, PPP1R7, SPOCK2, IL27RA, RPL23, CIAO2A, PITPNM2, AP1S2, HLA-DQA2, NUDCD2, KMT2E, TRIR, TPD52, AKAP9, PTGES3, RPS2, CCDC91, USP11, DBNDD1, SFPQ, MYB, EAF2, NDUFB9, RBMS1, MSI2, ESYT1, HNRNPA2B1, HCLS1, C1orf162, MED13L, ELF2, PFN1, PMAIP1, SERP1, TGFBI, MZT2A, LST1, PFDN4, PLD4, APBB1IP, OSTC, SSBP4, STK17B, TAGLN2, CD38, CYB5A, RRP1B, PPP1CA, FXYD1, PHTF1, ANXA4, ZYX, RPL34, SSH2, SERTAD1, MPLKIP, GSTO1, LMNA, UXT, MDH1, CYRIB, RPLP2, BACC1, ATP2B1, CPNE5, GATD3, MYH9, ABCC1, PARP1, UCP2, RNF139, SEPHS2, TEX264, TMEM156, IFRD1, RGCC, PIGR, RESF1, TLK1, AEBP1, CREB3L2, MTLN, DUS2, PABPC1, RUBCNL, RPL22, CLIC1, SRM, CBLB, PSAP, ATOX1, CCDC25, SRGAP2, COTL1, FAM117B, MFNG, SCAMP4, MARCHF1, RPL11, ST6GALNAC4, RPS5, MITD1, CHAD, CRIP1, ARF5, BANK1, TAPT1, DAZAP2, SNX18, ARF6, ARPC1B, RASAL3, CCR6, DHRS7, SGPP1, DNPH1, CD69, UBE2D1, PPTC7, MAP3K5, CD37, UTP6, MRPL41, MARCHF6, BPTF, NTPCR, NDUFB2, PGK1, TSPYL1, H1-4, RRBP1, LY86, PCDH9, C12orf57, CCDC50, RB1, HIP1R, ANKRD44, EIF2AK2, GAB1, SKAP1, ANXA6, SRRM1, FCRL5, IRAK1, GPT2, PDCD6, RPL4, SND1, HSPD1, SKP1, SNRNP70, BCLAF1, SINHCAF, BLOC1S2, PHF3, SRSF4, F11R, SNRPD2, MT-CYB, MON2, CHI3L2, LAIR1, CCNG1, MICOS13, ASH1L, VPS37B, TRAF3IP3, RPL19, CAMKK2, SSBP2, CDK14, SP100, SLC66A2, BASP1, GPI, NIPBL, SSB, SYPL1, TOMM20, DNMBP, CAPG, FCER2, UTY, TUBA1B, MRPS34, NKTR, LCN8, TUBA4A, PEF1, UBXN4, VPS28, STAU1, FUT7, NUB1, ADAM28, POLR1H, A1BG, RAB11A, LTK, CLNK, C16orf54, CDKN1B, FRG1, SDHAF3, PAK2, ARHGAP45, SFMBT1, RPL36AL, MRPL40, GNAI2, TRAPPC1, IFI27L2, SLC25A5, LEF1, RPL15, VPS13C, DDX24, NME2, DIPK1A, RPL23A, IL4R, DRAP1, KLF3, RPS3A, FLI1, EIF5B, RPS26, RPS4Y1, CDK17, CRELD2, NR4A2, POLR2G, ARPC4, ARPC5L, NXPH4, GPATCH11, SRI, PRKCB, IDI1, PAFAH1B1, BAZ2A, SUB1, RPL5, RAC1, MZT2B, SUN2, ARID2, ATP6V1F, APEX1, RPL28, FIS1, SPAG9, LARGE2, AKAP13, MRPS33, SEC14L1, GLO1, POLD4, REEP5, LPCAT1, HMGN2, C1QBP, SNRPD1, UBASH3B, GNL3, ERC1, GSTK1, RNF41, PLPP5, LRRFIP1, HIVEP1, HSPA5, DNAJB1, CYTH1, RPS7, LCP1, CD1C, ATP5MG, PARVG, FCGRT, DGKA, TPM3, MS4A4E, USP16, OSER1, SRRM2, MARCKSL1, IFNGR2, S100A10, LOC102724023, SH3BGRL3, ATP6V0D1, RNF113A, OSTF1, H2BC12, PRKCD, UQCRQ, TXNIP, ATRX, PSMB9, EHMT1, SIDT2, NDFIP1, IFITM2, TCFL5, STRADB, ABI1, RABAC1, COX16, HSPE1, TCEA3, PSME1, HBB, TZMP1, BICD1, TSC22D4, IFITM1, HLA-B, BCL2A1, GRK6, MZB1, CAMLG, CD74, FADS3, TRA2B, ATP5F1C, SLC25A3, PDE7A, ARID1B, NOP58, SEC61B, BACH2, MT-ND1, EIF1, TESC, RPS17, YWHAB, CYTIP, MAP4K1, MT-ND2, LHPP, TCF4, NAA38, FGR, PCM1, SSBP3, NECAP2, SLC7A7, DUSP1, FABP5, DAXX, CCDC88A, SLAMF1, IRF9, MCOLN2, CAP1, GRB2, IL10RA, RASGRP3, POP5, ABCA1, HLA-G, HLA-DOB, LTB, EMP3, PPA1, CERS4, VASP, ACSM3, EZR, MOB3B, PSMA2, ENY2, PCBP2, CCR7, FXYD5, FTL, RBM39, OS9, RNASEH2B, CHLSN, KDM5A, TRIP12, CD22, XAF1, EIF3F, SLC50A1, TLN1, SDHD, FRY, CLMN, CD82, MX1, PTPN2, SF3B1, BCAS4, MRPL24, PTPRN2, MED30, FAABTP, SPEN, ITM2B, CCNG2, TFAM, SNRK, RPS21, MYL6, RASA4, SHMT2, FCRL3, H3-3A, BBX, ICAM3, SNX3, RPL35A, CHCHD10, ATP5F1D, DNAAF2, UVRAG, CBFA2T3, RAPGEF3, RPL7A, ANKLE2, SH3BP5, LSM6, PPP1R14B, MRPL52, PDLIM1, ALDOA, FCMR, ANP32B, EIF2A, SERINC5, CNN2, PFDN5, SMAGP, HSP90AB1, GNPTAB, AHCY, DGKG, P2RY10, TMSB4X, TNFRSF13B, ST13, POMC, BCL2, RBM38, CAMK1D, ATP5F1E, CSNK1E, PIK3IP1, SMIM29, CORO1B, UQCRB, MT-ND4L, PRDX5, CCDC6, MYO1E, FMNL1, MRPL14, PITPNC1, TIFA, CRACR2B, AURKAIP1, ETFB, RPS29, EEF1A1, OGFRL1, CLEC17A, ATF7IP, SNRPB2, UBE2E2, RNPC3, OXA1L, TMED3, GGA2, CARD16, IER2, BRWD1, SREBF2, ACAT2, PSMG4, SPATS2L, PNPLA2, MAP3K8, EPC1, ARHGAP17, SKAP2, PLP2, MDM2, EID1, RPL14, SIGIRR, SRSF5, ITGAE, TAGAP, ANO6, NSA2, ITPR2, UBALD2, PTMA, PEA15, RPS20, RASGRP2, TOP1MT, ITGB1, SF3B5, MBD4, FAM107B, B4GALT1, MT-ND3, VPREB3, RPL30, EIF3L, EPB41, TRMT1, UBE3A, GNG7, COL19A1, DDX6, CD79B, SIRAL2, RPS15, ATP5MJ, COX4I1, GUCD1, RPL32, NCR3, SETBP1, FERMT3, MKNK2, GCNT1, LSM10, MORF4L1, TUBA1A, CDC42SE1, ARMH1, IGF2R, RAB31, CNOT2, TUBB, GNG5, PPP1R2, NDUFB4, RAMAC, ABR, RPL27A, NT5E, FAM3C, NBPF1, BLCAP, LUC7L3, FBXO21, RPS25, TRAPPC6A, SMDT1, RPS15A, REL, PLAAT4, ZNF880, PHTF2, ARHGAP15, ACYP2, MRPS18B, APH1A, TMBIM6, OGA, S1PR4, LYN, NIN, SCAF11, KIF5B, TSPAN33, ZNF638, PRICKLE1, NDUFB8, SMIM14, MGST3, GBP2, RAC2, COX6B1, ELL2, CCT8, CYBB, NRM, TSPAN13, STMN1, LAMTOR5, HDAC1, MFSD1, TMEM256, ELOVL5, VAV1, HOPX, CD27, YPEL3, RPL37, CALM2, FOSB, SYTL1, ARL14EP, ATF5, EMB, ABRACL, TOMM6, H3-3B, MRPL34, CCT4, RNASET2, PPP6R1, MYLIP, SP140, TNFRSF1B, BZW2, RALA, NSF, ECH1, RSU1, CORO1A, ZNF581, VDAC2, TRMT112, DENND3, KMT2C, NCF1, RNASEK, SMIM10L1, MT-ND5, COL9A3, MARCKS, RABEP1, NCOR1, ATP6V0B, ANAPC5, RPL39, C12orf75, CNFN, MTMR14, TIMELESS, RNF130, GLRX5, HLA-DPB1, RFTN1, DBNL, CNTNAP2, SNX2, ST8SIA4, ARHGAP30, FAM117A, BCL6, EP400, PLEKHF2, BTK, FAM162A, IFNGR1, NFKBIA, CCND3, IMMP2L, RBM25, TMPO, PLSCR3, HSPA8, TTN, B3GNT2, UQCRH, RACK1, HSP90B1, PTPRK, ATP5F1A, DTX1, RPL13, MSN, SASH3, TRAF4, RAB11FIP1, TENT5C, NPM1, PTPN22, ARPC5, SLC2A3, TLR10, PAGR1, NT5C3A, ANAPC16, POLR2F, TAOK3, EIF3E, CDK12, RPS28, H4C3, HPRT1, ARHGAP44, COBLL1, TNFAIP8, PARP9, DIAPH1, CUTA, FLOT2, PRRC2C, ECHDC1, RPS10, DNASE1L3, CBX5, ZFP36L2, WAS, KSR2, NCOR2, AKAP7, MTSS1, PCGF5, HLA-C, UBE2G1, CD53, CYSLTR1, ZNF266, EBF1, GTF3A, SAV1, RPL17, PSMA7, SLC25A6, SIGLEC10, LSM7, RPL18, KMO, HMGCS1, LSP1, SECISBP2L, PPP1R12A, MYD88, DOCK10, CCDC141, TUBB6, SEPTIN7, SIK3, RALGPS2, PKN2, FGD2, RPS27, DENND4A, CD84, MAPRE2, ANXA2R, SELL, NUDT4, RPS18, HNRNPA1, PLGRKT, H1-2, CCDC69, SEC62, FKBP1A, BEND5, PNOC, CYB5R3, GCA, CAMK2D, UQCR10, ABCE1, EVI2B, PPP1R15A, DAPP1, LAT2, CD52, PTPRCAP, RPS27A, PALM2AKAP2, PHACTR2, TBXT, LIMD2, SRSF8, SSNA1, RPS9, TXN, CNST, HVCN1, HLA-DRB5, GRN, CMPK1, RHOQ, TSC22D3, HLA-DPA1, RFX5, NDUFB5, GPR137, KRAS, CRY1, GNAS, BTF3, SLC23A2, DBP, PPP2R5C, ADISSP, IDH3B, SELENOH, GPBP1, TBC1D9, UBE2H, ZCCHC7, SFTPB, ANXA2, UQCRFS1, WARS1, S100A4, TNFSF12, LAPTM5, CD83, HHEX, OGT, LOC102724971, TNIP1, TBC1D10C, RAD50, MRPS21, VIM, MYO1G, CORO7, PTMS, USP47, NDUFB11, POLD2, ITSN2, JCHAIN, COX7A2L, LAG3, RPS12, RPL21, RSF1

Column: media-2.xlsx-Heme_vs_Non-Heme_Recovery-Gene_symbol
Caption: such as HBB, HLA-B, NOSIP, and top downregulated genes such as LTB, MS4A1, CD69 (**Table S3**)
Genes (1614): COCH, RHOG, LOC102724023, SNU13, DIP2B, ANXA2, SASH3, FBXW11, HMGN1, KCNQ1, ATRX, ITM2B, SLC25A29, H1-4, REST, ARRDC2, SPEN, RPL37, CCNG2, ATP5MF, RPS23, CD27, CNOT4, NDUFA3, DCK, TAMALIN, ODC1, CDK14, PBXIP1, RPL23A, ALOX5AP, MRPS5, ECE1, SELENOH, MAP4K4, SEPHS2, PBX2, HDAC7, SORL1, NDUFB8, SPRING1, ST13, STRADB, STEAP1B, ZNF638, NCR3, HNRNPU, MZT2B, TSC22D4, A1BG, HYCC1, L3MBTL3, BZW2, PLEK, APOBEC3G, SRM, CIITA, CD70, GSTK1, IL4R, IL2RG, LMO2, CYLD, NCKAP1L, MYD88, CARS2, SLC2A4RG, CD84, PHACTR2, STMN1, SCAF11, F11R, RPL30, GMCL1, PRH1, PPP1CA, GAR1, CDK12, USP3, RAB11A, MLF2, SNX6, RALGPS2, GPI, SNRPE, APRT, ACAP1, BBLN, PAK1, IMMP2L, GCC2, ETV6, GOLGA8B, PLSCR3, MOB1A, SKIL, BASP1, H2BC12, TMEM123, RILPL2, SRSF9, ERP29, ARHGEF6, RBBP4, LSP1, HCK, TNFSF10, IRF1, COX6A1, KLF3, ETS1, CXCR5, UQCRQ, HLA-DOA, EIF4G2, PTPRCAP, BMP2K, ANKRD12, HIVEP1, GRSF1, RSRC2, MBNL3, YWHAH, TTC9, BIN1, SLC4A7, HLA-DRA, ABCA1, TP53I13, UNC93B1, PPIA, HNRNPA3, DDT, GTF2H1, SRI, SH2D3C, SIDT2, ANKRD44, IRF2, UBA52, FKBP1A, RPL23, QRSL1, CYB561A3, WTAP, ATP1A1, EFCAB14, RPS8, ZNF207, NBPF1, NCOR2, RPS27A, BICD1, PAFAH1B1, SPAG9, ESD, ANP32A, BAIAP3, APBB1IP, CCR7, ABCA6, HIVEP3, IL10RA, BTG2, SDAD1, MZT2A, BEX2, AKNA, NDUFB9, HNRNPR, SNX17, RPL13, CDC25B, PRR13, UBL3, CELSR1, ATP6V0D1, FAM76B, MAPK14, CASP4, HP1BP3, ICAM2, H1-10, RAB11FIP1, RPS9, SF3A1, H3-3B, PFDN5, DNASE1L3, SMAD3, UGCG, PAK2, BLOC1S2, SMARCC2, ACADVL, NDFIP1, SQSTM1, HLA-F, ZFP36, BIN2, CTDNEP1, RNASEK, RPL41, HNRNPL, RBM39, SEL1L3, MRPS34, LSR, ABI1, FABP5, HMGA1, ATF5, TMSB10, TBXT, TCEA1, LY75, NCK2, HCLS1, VSIG10, SFT2D2, RPL38, PPP1R2, NHERF1, PEA15, ACP5, ATP6V0C, TENT5C, CEMIP2, MT-CYB, PTPRK, SUN1, CD79A, COTL1, PRKCB, ATXN2, INO80E, SPOCK2, SRGAP2, PEBP1, ENY2, KTN1, IFNGR1, MPEG1, CD63, RFTN1, PTDSS1, RPS16, TBC1D9, PDLIM1, PITPNM2, SRSF7, KDM6A, MT-ND3, EEF1D, SPCS2, TAGAP, ROR1, TUT7, PCBP2, ZNF581, STRAP, LCP1, BMPR1A, ATP6V1F, SKAP1, SRGN, LYSMD2, FOSB, PAPOLA, TNFSF9, HLA-DRB1, RPL11, RABAC1, ISG20, PIM3, PTPN2, TIMCC, MS4A7, LMBRD1, SSH2, EIF1, SRSF11, RPL32, MCTP2, MT-ND4L, UBIAD1, CDK17, TESC, LCN8, TIFA, NAP1L1, NBN, ATP2B4, MYO1G, HBS1L, CITED2, COQ8A, ZFP36L2, MRPL53, MED13L, PTEN, GPR160, HSP90AB1, SLC25A38, STMP1, DDIT3, CAMKK2, COX6C, NR2C1, CBLB, CD81, STAT2, MARCKSL1, UNC119, CD1C, RBMX, RPS11, COL9A3, ATF7IP2, RPL19, EEA1, S100A6, PRDX2, TIA1, ADK, EIF1AY, SRSF10, FLI1, CSNK1E, KLK1, MCOLN2, PACS1, OS9, NDUFB4, THEMIS2, NDUFB6, DCLK2, SHISAL2A, IKZF3, CYTH1, CDK11A, SRSF6, ITGAX, ITGB7, PARP11, FBXW5, RPL37A, SOD1, MAP3K8, CGGBP1, OPN3, DECR1, SNX3, RPL36A, TUBB4B, FERMT3, MRPL40, ITGA4, PREX1, YWHAB, DAXX, TUBA1B, COMMD8, CRACR2B, P2RX5, NDUFA7, MIF, GHITM, BCLAF1, RRBP1, JCHAIN, RPL35A, DTX1, MT-ATP8, PHACTR1, PHTF1, S100A10, RBM38, EEF1A1, TRAPPC2L, ARLN, PDAP1, HNRNPF, UBE2R2, NSF, OGA, APEX1, COPS9, TNFAIP8, CXCR4, EPB41, SSBP2, ITPR2, AGPAT5, UBE2J1, CLASRP, LGALS1, CCDC50, UBE2K, SLC38A11, FNBP1, FLOT1, EWSR1, ASAH1, RPL10, RPS28, CYB5A, RNF44, TOP1MT, CAT, EEF1B2, WDR45, SUDS3, DDX27, PABPC4, HSP90AA1, NME2, LHPP, RAP1B, HOXB4, RASGRP2, GCA, GBP2, MRPL18, RPS17, CIRBP, SEPTIN2, BANK1, ACTR2, ARHGAP44, USP11, VTI1A, RPL14, LRIF1, PPP3R1, PIGC, DNAJC10, MAT2B, DBNDD1, RPS29, AFF3, CFL1, RPS26, METRNL, MAN2B1, MTSS1, SERP1, LAMTOR5, RPL29, GPT2, XAF1, ATXN10, PHF1, RSF1, COX4I1, DRAP1, CYTIP, VASH1, EIF5B, DSTN, CYP2U1, JMJD1C, SINHCAF, KLF6, CCDC141, NEIL1, APBB2, TCFL5, BCL7A, CREB3L2, UCP2, ARPC4, COA1, DNAJB11, LEF1, EAF2, RPS15, SMARCC1, CLMN, ACTB, SPTAN1, RASA2, EML4, MMADHC, NDUFB5, CNTNAP2, GSTO1, CD44, HSPA8, SIRAL2, RHOA, RB1, GOLGB1, TNFRSF1B, PCBP3, MT-ND2, C1QBP, RFX3, HVCN1, PLCL2, PLEKHA2, RAC2, CCT7, CCNB1IP1, HLA-DQB1, TPT1, UVRAG, PARVB, RPS6, LYPLA1, SMC6, UTP6, TCL1A, TRMT1, IK, CERS4, CHAD, GBP4, TPD52, RPS19, IFI6, LST1, RCAN3, MYB, JAK3, ARID1B, TMEM220, NBEAL1, PPTC7, GLRX, PARVG, PCBP1, HLA-C, LTK, MAP3K1, DHRS4L2, NOSIP, GRB2, TIMM13, VMA21, ADTRP, SNRPD2, C11orf24, ATP5F1E, TMEM258, GCSAM, TUBA4A, SFSWAP, TNIP1, LTB, MTMR14, DPYD, RASGRP3, SNED1, ARPC1B, WDR91, DNAJB6, RPL10A, FOXP1, FAM107B, ATP5ME, IFI16, FLNA, PPP1R7, RIMKLB, PMAIP1, COX16, LMNA, LYL1, SEPTIN1, TRAF3IP3, WBP11, DNPH1, RPL4, LPP, RPS21, AIDA, ISG15, RGCC, UBXN1, SMAD4, IFITM1, SELL, PNRC1, KLF2, AHI1, FIS1, PLPP5, GRIK4, GABARAP, MED30, RPL27, PDIA3, ELOB, NFKB1, ATP2B1, GAB1, PRAG1, RPS10-NUDT3, TKT, IRF2BP2, RPL8, DAZAP2, PSMB9, RNASET2, ZYX, ESYT1, HSPA4, VASP, MBD2, CAMK1D, CDC37, RASSF5, PLIN3, UBE2Q2, EIF2S3, CALR, AFF4, TNFRSF13B, TPRG1L, HNRNPA1, NPAT, PRP4K, PLAAT4, ATP6V1G1, ARHGAP15, FCGR2B, DBP, SRSF8, SPRYD3, PDE4B, SIN3A, ALDOA, STAT5A, LARS1, BIRC3, RPS14, IP6K2, ZNF736, RAB5B, PTPN22, LSM3, GRN, MEST, EIF3H, THOC7, RPL18A, ANAPC16, IFNAR1, ANKRD11, CALHM6, POLE3, RBMS1, RNH1, RPL5, NAAA, LITAF, RPS7, HDDC2, IARS2, HLA-DMB, CCNL1, MRPL34, KDM4B, HLA-DQA2, CLIP1, RPS13, HNRNPA2B1, CD82, RAB5C, CMPK1, TMSB4X, GFOD1, SSU72, FILIP1L, BCL2, SIPA1, MPLKIP, TRIM28, JADE2, EZR, YAF2, SRSF4, COL19A1, GUCD1, MYCBP2, SNX2, UXT, MFSD12, RPS20, MDM2, ECHDC1, HLA-E, TGFB1, SLC25A46, RUBCNL, COX7A2L, SATB1, NKTR, SDHAF3, TRAF5, SEPTIN7, KRAS, ST6GALNAC4, YPEL3, EIF3E, OGT, GLUL, DCTN2, LYN, SECISBP2, TMC6, FNBP4, LAIR1, GGCT, ATXN1, FRG1, TCF4, RPL34, SDHC, LAG3, GDI2, PCGF5, TCEA3, FAM3C, RBIS, CRIP1, JUN, PTPN12, TMBIM6, GPR174, ARHGAP4, JPT1, LYPLAL1, NHP2, SP110, VEGFB, GCNT1, PNPLA2, EPC1, ERC1, BUB3, NOP10, PLEKHO1, FCRL3, SESN1, RPL26, CLNK, BCL9L, PRKACB, RAP1GDS1, ABHD10, HLA-DPB1, PGGHG, LBR, TERF2, SECISBP2L, VOPP1, AGTPBP1, N4BP2L2, WDFY1, MRPL14, FTL, DIPK1B, PCM1, RPL6, IL16, RPS4Y1, CD40, ZNF266, RETREG2, PCMTD1, DNAJC4, FAM53B, CDKN1B, AKAP13, NDUFB2, IFI44L, TCF3, TAGLN2, PTMS, MT-CO1, STAT1, UBTF, CDC123, CAND1, OCIAD2, LY9, JUND, RAC1, POP5, FYN, LMBR1L, SSBP3, BCAP31, IL13RA1, KMT2E, ZNF439, RBM25, SAT1, IFIH1, TRAPPC1, ZNF107, PTP4A2, PTMA, ANO6, FBXO21, S100A11, SRPRA, FRY, RPL7, MX2, STK17B, MICAL3, PYURF, PDP1, NT5C3A, RPL36, UQCRH, ANXA4, C12orf42, NOP53, TRIM22, MRPS30, CD53, HDAC9, IMP3, HSPA5, RLF, TRADD, ARL14EP, TUBA1A, EIF3F, MAP4K1, MYO1E, SMIM14, ANKLE2, ATP5F1C, CTR9, ZNF737, SNAP23, CD79B, ZNF706, NIFK, ITGAE, FBL, RPLP2, SF3B1, GPR65, PMEPA1, RNASEH2C, SUN2, STAG3, OSTF1, ICAM3, VPREB3, OXA1L, EIF2A, MRPS18C, GATD3, DGKG, ARIH1, EMB, CR1, GYPC, TBC1D10C, CARD16, C1orf115, TSPYL1, EID1, TLR10, SFMBT1, SP140L, USF3, ARL2, TCTN1, CKAP4, BAZ2A, SON, HSD17B4, RNF41, CAPZB, PTK2, NFAT5, UBE2D1, BBC3, ATF7, CD72, TES, SNX10, HRK, RPL13A, ARL4A, ADGRE5, VAV3, B4GALT1, COMMD6, FGD2, AHNAK, KDM5A, RHOF, GPX4, CORO1B, LSM14A, EGR1, RNF113A, MAZ, BLOC1S4, CHCHD3, TOM1, CIB1, CD180, SLC7A7, S100A8, SLC25A3, PAICS, WSB2, PCDH9, VPS13C, S100A4, GTF3A, BCAT1, WNK1, BANF1, FTH1, ITGB2, ARPC2, ARL6IP5, NAGK, SMAP2, RPLP1, NDUFAB1, HADH, GATAD2B, RP9, ABCG1, ARHGAP45, PRRC2C, TSPAN3, SLC15A4, CTDSP1, CHMP7, MYH9, CCDC91, COX7C, ENTPD4, STARD7, SLC38A2, IER2, INTS10, RCN2, CMTM6, ETFB, UBALD2, ZNF318, MRPL24, SWAP70, CTSH, HLA-B, CHTF8, GNAS, MT-ND6, TRAPPC6A, CNN2, CALM2, RPL39, PABPC1, SERPINB9, EIF3M, ATP6V0B, NIPBL, H2AC14, LSM10, HIF1A, RGS10, ZBTB32, OSTC, ST8SIA4, DOCK10, ZNF22, TMOD3, TMEM259, TTN, SLC25A5, GADD45B, SERINC5, HSP90B1, PLD4, RNF10, MLEC, PHB1, TMLHE, ARGLU1, CCDC88A, GAB2, DARS1, LAPTM5, SH3BGRL, NT5E, TANK, RPS27, ANXA2R, ARL6IP4, ZNF296, MT-CO3, TNRC6A, RPL28, NR3C1, IFI27L2, GNPTAB, SKP1, LOC102724971, TSTD1, POU2AF1, RNASEH2B, ATP5MC3, VHL, RAPGEF3, PKN2, IRF7, RINL, CCNT2, RAB31, TCP11L2, NLRC5, CHD2, TFAM, RPL18, FAAP20, LIMD2, ABRACL, LSM6, SGPP1, UBE2O, SHMT2, PRRC2A, CR2, H2AC6, RFX5, PPP1R9A, NFKBID, RPS25, YBX1, RPL36AL, LOC102724594, NAA38, CD74, SNX22, CCDC112, ABCE1, UQCRFS1, COX20, ANP32E, GAPT, NSUN7, S1PR1, MYL6, POLD4, MOB3B, TUBB, RPS24, MCUB, EPSTI1, MRPL52, HMGN3, MACROD2, DBI, ZNF292, PPP3CB, LY86, TLK1, USP47, APH1B, NUCLEOLIN, MAGED2, NXPH4, SFTPB, BEND5, P2RX1, GNG5, RAB29, PGK1, TRAM2, PTK2B, CAPG, FUS, ADH5, MYC, MX1, YBX3, LYZ, MRPS21, GRHPR, RPS10, SH3BP2, MRPL41, HMGN4, YWHAZ, VAMP5, NOP58, FMNL1, MARCKS, PALM2AKAP2, UTP3, RPS3, PRCP, TLE5, IFI30, SCAMP4, ELOVL5, SYNC, ARID2, PDE4D, PLEKHF2, EPB41L2, ABLIM1, UBE2E2, EIF3L, CHCHD10, AEBP1, PDCD2, CAMK2D, GPR183, HNRNPK, CYSLTR1, PPP1R14A, TMC8, VDAC2, SLC25A6, PTPRC, SFPQ, RHOB, LBH, EIF4A1, RSAD1, DENND5B, RPS4X, RBM3, ERAP2, RPS15A, CD86, DDIT4, TUBB6, FGR, ARHGAP17, RNASE6, P2RY8, TSC22D3, CD24, AKAP7, FAM32A, AKAP9, ANAPC5, RALGPS1, ARPP19, MRPS26, APOBEC3C, PPP1CB, RACK1, NIN, AMZ2, SKAP2, MACF1, MTLN, RNF145, SNX18, SNRPD1, EAPP, SARAF, LY6E, ZNF652, MRPS6, DENND4A, METTL21A, AP1S2, TMEM230, TOR3A, MAX, SAV1, IRF8, REL, CLIC1, SP140, STK17A, SH3BGRL3, LDHA, BTK, MAP2K2, INPP5F, CALM1, BTF3, ZEB2, SESN3, CHFR, MKNK2, EIF3K, DNAJB1, SNRPB2, H2AJ, SIK3, AHCY, DDX24, PRNP, EMP3, GGA1, MON2, PPP1R16B, RASA4, GLCCI1, PITPNC1, CCT5, JUNB, PPP1R12A, PRPS2, ZFC3H1, CHI3L2, GPATCH11, GABARAPL2, PSME2, RWDD1, SYTL1, ADAM28, ARHGAP24, FADS3, TUT4, IFITM2, ID3, PIH1D1, SMARCA2, ZBTB16, TAOK3, TPM3, TAPBP, RESF1, SLC66A2, PLAC8, PRDM2, ACSM3, DHRS7, TCF25, BCL10, FCHSD2, PKIG, EGLN2, PAGR1, NCOA4, CAP1, FCER2, ZSCAN18, ACO2, PPA1, NCF1, CPNE5, CUTA, LARGE2, ARMH1, ABCC1, CIAO2A, WASF2, TMEM60, ENO1, MEF2C, SPIB, MGST3, DNMBP, SEC61G, HLA-DOB, FCMR, ACTR3, RPL22L1, CCR6, RABEP1, VPS4B, ATP5PO, USP16, RPL22, PPIB, MYLIP, CCDC32, FRYL, CNIH1, EIF5A, HPRT1, CAST, TRA2B, MYL12A, TNFRSF14, ABR, RPS12, NUDT1, UTY, FCGRT, RNF130, C12orf75, ISCU, SPATS2L, PNN, PNPLA8, EBF1, DUSP1, NIBAN3, LILRA4, MXD4, STK26, CD69, UBE3A, STAMBPL1, TXNIP, CHMP4B, STRBP, FOS, HSPD1, CD52, SCPEP1, RPL31, CLNS1A, ARID5B, ACSS1, SLC38A1, S1PR4, NFKBIA, TRAK2, HPCAL1, ATOX1, TZMP1, NTPCR, ZFP36L1, HOOK2, CCNI, PNOC, ACTG1, NCOA3, IMPDH2, RPL17, ZMYM2, SNRNP70, MFNG, VPS28, DNM1L, HLA-G, STK4, GLO1, CD83, MZB1, ANP32B, GRAMD1B, AREG, WHAMM, EDEM1, MALT1, EIF2AK2, BLCAP, MT-ND4, ZMYND8, FXYD5, COBLL1, BRK1, H4C3, RHOC, RNF141, MNMIP1, PIK3CD, PPP2R5C, WAS, SLC2A3, LAT2, RPL21, MARCHF6, NEDD9, PPP1R18, HLA-DPA1, ADD1, CTSS, NUB1, S100A9, ANXA6, CELF2, TEAD2, PCNP, FAABTP, RIOK3, TMEM131L, OGFRL1, HINT1, SYNE2, TSPAN33, TLE1, SELENOW, RASSF2, SETBP1, IGFLR1, PIK3AP1, PPP3CA, H1-2, REEP5, CALCOCO1, MAD1L1, BRD7, CBX5, P2RY14, CSK, CRY1, MORF4L1, HSPE1, DERA, TMBIM4, PIGR, RPS5, DBNL, SNRPD3, ATP5MC2, STIM2, USP15, ATP5MJ, SDHD, WIPF1, JUP, PDLIM2, IRAG2, ANXA11, UQCRB, CCT8, CYBB, SH3GLB2, KSR2, EVL, C1orf162, KMO, ARPC5, BSG, NSA2, RSL24D1, VPS37B, ATG4C, CXXC5, NOB1, ATP5PB, TIMP2, PFN1, IFNGR2, ATP9B, TGFBI, METTL8, RPSA, PTPRN2, DAPP1, HHEX, VIM, MS4A1, SIGLEC10, MSN, UQCR10, SET, CNOT2, ITGB1, SEC14L1, HSPB1, KLF13, TIMM10, GNB4, BLNK, OAS1, HNRNPAB, ARHGAP30, BACC1, EIF1B, ARAP2, HLA-DRB5, RBM34, RPL7A, NRIP1, KCNG1, SOX4, LSM7, CD37, RPS18, CCT3, RGS19, COX7B, TMEM156, TRIM27, MDH1, RSRP1, RPL24, PARP1, NPM1, ECH1, PTPN18, RPL15, SIPA1L1, MBD4, CHKB, SRP72, MT-ATP6, RBL2, SERF2, CD48, IGFBP4, WARS1, IRF9, MAP3K5, FAM177B, CMTM7, SP100, PTPN7, THRAP3, KLF4, SHOC2, ZDHHC17, NDUFB11, FCRL5, MS4A4E, EVI2B, MRPS18B, P2RY10, DNAJC21, TNFSF12, PIK3IP1, RCSD1, TXN, RPS2, MSI2, SF1, TOP6BL, PFDN1, ALDH9A1, POM121, HNRNPUL2, RNPC3, TLN1, PRDX5, SYPL1, EEF2, IL27RA, GNA12, CLEC17A, ZNF880, SMAD2, BCL2A1, CCNG1, UBASH3B, CD22, RHOQ, LAMP1, DMAC1, GM2A, HLA-DQA1, PIP4K2A, APLP2, RSL1D1, MAPRE2, GNG7, ATP5F1A, COX6B1, FCRL1, FNDC3A, UCKL1, TM9SF2, LDHB, MRPS33, RRP7A, R3HDM2, SRRM2, RPLP0, ADAR, DDX17, FAU, ARRB2, HBB, MT-ND1, FAM117B, MDK, POMP, CYBC1, TMEM154, ADSS2, TNRC6B, SMCHD1, TNFAIP3, ATF7IP, LSM4, RPS3A, ILF3, AP1B1, SEPTIN6, CNST, ARHGEF1, BTNL9, STAU1, ARRDC3, PDE7A, DIPK1A, ACTN4, RAB30, SERBP1, LIPA, USP34, PSAP, FCRL2, CNFN, TSPAN13, DTNBP1, NDRG3, SLC23A2, C9orf78, NUDT4, GSTP1, PARP9, CACYBP, CORO1A, SUB1, TMEM238, CYB5R3, BACH2

Column: media-2.xlsx-Nonheme_ICU_vs_Nonheme_Recovery-Gene_symbol
Caption: such as HBB, HLA-B, NOSIP, and top downregulated genes such as LTB, MS4A1, CD69 (**Table S3**)
Genes (364): TCL1A, TRAF5, HLA-DRB5, PBX2, CCNI, GNA12, ZBTB16, RPS29, ITGA4, RPS8, PPP3CB, PABPC1, POLE3, BTG1, MACF1, TMSB4X, HNRNPDL, PKM, CSDE1, STK17B, S1PR4, RPL28, RPL3, NBEAL1, HSP90AA1, GCNT1, SH3BGRL3, PIP4K2A, FCRL1, MYL6, TXNIP, TOMM7, PLAC8, HLA-DRA, HDAC7, PTEN, ZFP36, HCK, ITGB7, HMGB1, RPL7, SLC25A32, CORO1A, NFKBIA, SNRPD2, CYB561A3, TMEM230, PTPRC, ADGRE5, IFI16, MYC, TUBA1A, MEF2C, CCND3, FAM177B, RIPOR2, VPS37B, TAGLN2, CXCR3, SNX10, LGALS1, DUSP1, DDIT4, S100A4, CMPK1, FNBP1, EGR1, H1-3, YWHAZ, MARCHF1, SESN1, GDI2, CCNL1, SETD2, ETS1, CDKN1A, AFF3, CD82, RPL35A, ARPC2, TCEA1, VPREB3, SRP72, SRSF7, PHF3, MT-CO1, TLE5, RPL27, HIF1A, TAGAP, RPS10, TMPO, RPL39, BMP2K, BCL7A, IL4R, PCBP1, NOSIP, SELL, IL16, SP140L, RPS19, MT-ND4, ELF1, YWHAH, TMEM123, RPS15, P2RX5, HLA-A, KRAS, TMSB10, SMARCA5, KRT10, LY6E, UCP2, BACH2, XPO1, MT-ND6, STK17A, RPL8, CALHM6, RPS26, ZNF706, RHOA, BASP1, GRN, EZR, HNRNPU, SLC2A3, RHOB, CHCHD3, IL13RA1, H1-4, RPS14, HVCN1, GNAI2, EIF3F, HMGN1, JCHAIN, CCDC88A, IFITM2, EIF1AY, TENT5C, IER5, EVI2B, MT-ATP6, SET, PLP2, CRIP1, ARPC1B, PLEKHA2, NT5E, NCK2, TSPO, RPL19, ZFP36L1, RPLP1, ANKRD44, RBM34, VHL, IRF8, ACADVL, TASOR, ACTB, RPS18, CXCR4, SEPTIN9, RPL22, VAV3, S100A10, CR2, VIM, STAG2, HMGN2, PTPRCAP, ARPP19, DBI, DDX5, IFITM1, STAT1, FOXO1, ACTG1, BANK1, PPIA, SHMT2, SAV1, ANAPC16, SMCHD1, PLEKHF2, GATAD2B, BRD4, MT-ND3, RPS3A, RPL27A, RPS27A, SCPEP1, SPI1, HLA-DOA, SNX2, CHMP7, MT-CO2, RPS6, MT-CYB, DNAAF2, JUND, TUBB4B, RPL23A, HLA-DQB1, FCGR2B, CYP51A1, RPL9, RPL26, SH3BP5, TRIM22, REST, ARAP2, BRD7, GABARAP, STK24, HIGD2A, WIPF1, TNFAIP8, SP100, CTDSP1, PFN1, KLF2, MOB1A, TUBA1B, CCR7, TM9SF2, EMP3, RPS23, HLA-B, ISG20, HERPUD1, FOS, PDCD6IP, COMMD6, RHOC, RPS25, RC3H1, CYRIB, NDUFA3, SIN3A, GPSM3, MT-ND2, PRKCB, RPL17, SYPL1, SLC38A1, PDE4B, ATF7IP, PNRC1, RNASE6, HNRNPK, CGGBP1, ZBTB10, NUCLEOLIN, RPL13, LSM7, MT-ATP8, AFTPH, LAPTM5, KLF13, MT-ND4L, ARIH1, KLF6, RPL12, NSA2, S100A6, PCGF5, RPS27, RPS9, RPS24, ZFP36L2, FGR, PPDPF, PDE7A, PPP1R15A, SMIM14, S100A11, STAG3, EEF1G, H4C3, FCHSD2, FBXW5, CDK2AP2, KRTCAP2, DCK, STRBP, CDC25B, HSPB1, MAP3K8, CANX, MICB, HNRNPM, PPP1R14A, CAST, ANP32A, BLCAP, RPL35, ANXA2, CD200, HLA-DQA1, UBE2J1, HLA-DRB1, LYZ, EAPP, CD48, ARF6, SEL1L3, MAP3K1, CDKN1B, IFI44L, RPS12, PPP1CC, HSPA4, YBX1, CIB1, EEF2, PLD4, CFL1, PAPOLA, ANXA4, FOSB, RCSD1, SMAP2, RBM3, RPL37A, TERF2, TMEM154, MT-ND5, GAPDH, ARGLU1, BIRC3, RPL41, JUN, PPP1CA, MYH9, NOP53, ACTR2, ZNF318, YWHAQ, ZC3HAV1, YBX3, MRPL53, NR4A2, HLA-DQA2, LSM8, SEC62, IKZF1, PFDN5, LSM14A, IER2, CALM1, CXCR5, RPL21, SEPTIN7, ADAM8, HLA-E, PPM1K, SAT1, GRK6, AIDA
